Paper: PMC10776631 (part 3 of 4)
Gene lists read by software from the paper's tables and supplementary files (Rummagene). Names were converted to human gene symbols, whatever the organism studied; row order is not kept.

Column: 41467_2023_44186_MOESM2_ESM.xlsx-Sup_Data_3-gene
Caption: We used cellranger-arc 2.0 (**1**)  Supplementary Data 1-13
Genes (1641): HSP90AB1 CAMTA2 CPNE8 SYBU SLC5A8 CLTC ATXN1 HELLS TBL1XR1 CUX1 TSC22D1 NEXN MT-CO1 HERPUD1 SYDE2 BMP2K CALD1 THADA UMAD1 GATA4 LMO7 TMOD1 OGT FNDC3A ATXN7 EVA1A HPGD ARHGEF28 LRCH1 BRD2 PCGF5 CWF19L2 GCAT CRYL1 PRKCB CAMTA1 GALNT11 MARCHF3 GALK2 LMF1 CNNM3 ESYT2 CDK19 PAFAH1B1 INSIG1 STIM1 TRIT1 NUCLEOLIN RAD21 NR2C2 NAP1L4 PHACTR2 SNTG1 EVI5 GBF1 ABLIM3 HDAC9 BBX ERC1 ATRN EIF2AK3 CD99 ZEB1 ERBIN RIN2 TAF1D ZNF532 SLC25A12 MT-ND4 TET3 EFHC1 NFIB VCL EPB41L3 EPHB2 SWAP70 TOX3 FRMD4B CA8 STK24 LTBP1 PARD3 REPS1 CEP131 IKZF1 SHISA9 SLC20A2 CHRDL1 ABCE1 KIF13A KDM6A CDH17 RUNX1T1 CCDC138 GRK3 TRIM27 NCALD IPCEF1 RNF215 CDK14 CFH NTM ZMYM2 NREP MYO6 CXADR CRY1 IRF2BP2 PEX7 ALCAM PCMTD1 DCX OXSR1 ZMYND8 SCN8A SETD3 STXBP1 CSNK1G1 GRB14 DLG1 PCLO BIN2 UBE4B KCNJ3 TEC PDCD10 FTO SMIM14 RNASE1 LRRC9 TOM1L2 ADARB1 FARP2 PDZRN3 MAP1B ZBTB20 TEAD1 UBE3A ZCCHC7 TSHZ2 ANO6 HNRNPM LUZP2 PCYT1A PPM1K SGCE FBXW7 DUSP16 PITPNC1 KAT6B PTP4A1 KIAA1217 CD44 SGMS2 ANK3 PLBD1 PHC2 CCPG1 CHL1 FOXN2 PREX1 BLNK CEP112 TMTC4 PEX14 NAA15 GOLGB1 SLC4A10 ROBO1 PTBP2 BRCA2 NGLY1 C2CD5 TASOR2 SETD7 MATN4 KAZN EXOC1 DYNC2H1 SPICE1 GSAP GRIA4 TCERG1 RPS6KA6 AKAP6 SLC24A3 GHR TBXAS1 TOM1L1 ANTXR2 VAV3 ANKRD17 KLF12 ATP13A3 EP300 PROX1 HPS3 DDHD1 CRIM1 LRP1B RPH3AL CEP192 MAGI1 BACH2 MIPEP ADAMTSL1 ZBTB38 PRKCE ACLY ZNF608 HACL1 EGF BCL11A BRD10 TRIM44 STXBP6 CHD2 RESF1 FBN1 CAMKV ZFAND3 ZNF286A SMYD3 GPAM KDM4C MYDGF ATP8A1 FOXN3 NFKB1 NR3C1 REPS2 FNIP2 BNC2 PTPRM FXYD2 CPQ ILKAP KDM1B TPCN1 TRAF3IP2 GALNT6 TP53INP1 PDE11A FAM184A CNKSR3 ILDR1 ACYP2 CHCHD6 MAST3 MBNL1 SCN2A KIAA0825 KCNJ8 SLC13A3 IQGAP2 RGS11 SDC2 FHIP1A CHPT1 HDAC4 ERP27 KATNIP LIMS1 ERCC6L2 SENP5 KIF16B ZNF711 PTK2B AHCYL2 CDC42EP1 ATG7 RGL1 CEP57L1 CGNL1 FIGN GALC SLC41A2 VPS13D SRFBP1 EIF4G2 FRMD6 SGMS1 ZDHHC7 RCOR3 C2CD3 UBE2H DGKH METTL15 MGAT4A SRSF2 EPRS1 SON RNF2 SACS ZHX3 TESK2 SLC12A6 PLPP3 ALDH7A1 DYRK1A AGPAT3 IRF2 CDADC1 H6PD SEPHS1 KIAA1671 LARP1B CEP120 PFKP ANO8 PYGL ENPP2 PPFIA3 N4BP2L1 TSC22D3 SEMA3E ARID5B PALMD PDE1C ANKRD28 MID1 TTLL11 FKBP5 HLTF BCL2 SEC23B ECM2 DCUN1D2 ZNF654 LRRC49 HIBADH EPC1 SGK3 PALD1 PKD1 RNF180 IQSEC1 ELMO1 LARP1 CNOT6 VRK2 CNTN4 STAT4 NCOA7 ZNF248 FSTL5 CHM TPR VILL RAB27B ABCC1 HPS5 ITPRID2 MT-CYB CPEB3 ZNF644 ADAM22 DDX21 VPS13A BRAP DYM PTPRK SLIT2 GAS6 FLNB JMJD1C HNRNPK PSAP LRRC28 SFPQ CSPP1 TTLL7 FHIT SNAP91 SYT9 RREB1 SLC44A3 SLC67A1 MAML2 SOX6 EPS15L1 FER UTP20 KAT2B PML PPP2R3A CHD7 ZFP36L1 SPPL3 ATG10 PRLR RUFY3 CRTC3 SAP130 SEL1L CCDC30 RFX7 TMEM171 NUDT7 JADE3 RAP1GAP2 SIM1 ASPH RAP1GDS1 LMLN SNTB1 NHSL1 DNAJC15 ADAMTS19 JARID2 USF3 CNNM1 ANKH GCG HNRNPH3 RRAS2 PDGFA ZKSCAN1 TRIM24 MBD5 AAK1 TNFRSF21 COPB2 AKT3 DNM3 PRELID2 MGMT LRIG3 RABGAP1 SYTL4 DOCK5 NT5C2 HDLBP HNRNPA1 C1QTNF2 DIPK2A AMPH GNAL SPATA13 FGF7 OLFM2 WIPI1 FAM13A EPHA1 FAM169A DOCK7 NAALADL2 DAB2IP MYH10 TCF7L2 CPEB2 TCP11L2 STAU2 CKAP5 ZC3HAV1 ITGAL EPB41L1 ARID3B GNAI1 SEC22A MITF RELT MYLK ACP3 SAMD8 ABHD17B VPS54 HEXA PALLD ITPR2 PTPRG POMT1 IL33 SHLD2 FUBP1 ST6GAL1 USP49 YBX3 CANX MTSS1 PPP4R3A CHD6 MAP2K4 DTNA CLOCK BICD1 SRSF4 SMAD9 USP6NL MYO1F RPAP2 ELF1 CRACD VPS13B SLC2A2 POLA1 MLLT3 RBBP8 PSD3 PACSIN1 CCDC186 CDKL1 RSRP1 WIPF2 CPEB4 PIP4K2A NCOA3 FRMD4A RASAL2 LRRC8D TTR PTGER3 GRAMD2B COQ7 JPH1 USP46 WASL TMEM63A PIK3IP1 KLK1 CLK1 EBF1 APC PRKAG2 THRB NSD1 HDAC8 YIPF7 ATF6 HSP90AA1 NOX4 ZC3H13 SLC25A6 SMOC1 SNAP25 FBXW8 MTUS1 HNRNPC TC2N MRTFB MT-ND3 ANXA4 ZNF395 IBTK CTSC AP3B1 PDZRN4 TRPM3 IQCB1 WDR7 PDE4D PABPC4 TMEM107 SLC39A8 PURA DNMT3A PTPRR BCL11B PSMB10 USP40 ELOVL6 ATP9B TPD52 GOLGA4 EYA4 UBR3 UPF2 PIK3C2G SPOP TRIQK STOX2 ROBO2 LDAF1 IARS1 DENND4A PLAG1 MT-CO2 MT-CO3 HLCS ANKRD6 EEF1A1 DENND2B SLC39A11 EPN2 WWTR1 PLA2G4A SMARCA1 IRF8 PIK3C2B EIF4A1 FOXP1 NAV3 SLC35D2 ZBTB25 RNLS ZBTB8A ITGA4 DOCK4 TLE1 AKAP13 EXOC4 USP43 IFRD1 CFDP1 SPDYA PTPN22 WIPF3 POSTN MAP4K5 TBCEL SLC23A2 DOCK2 SCAPER FYN COMMD10 GPATCH8 ALG9 SLC16A12 CREBRF VPS41 BLOC1S5 CNTLN WIPF1 TAX1BP1 NRCAM FAM168B DMGDH SNX31 ZNF704 SUSD6 ZNF521 RNF157 ZNF710 PRKN VPS50 NDST1 LPP STARD13 KCNJ16 GALNT13 CACNB2 RNGTT LCMT1 SLC35F3 NALCN MBNL2 ACTN1 ADGRB3 FGF14 SPON2 YPEL5 MORF4L2 TBL1X SEMA4D RB1CC1 ELAVL4 ACVR1C TTC39A WBP1L SRRM2 IGF1R LRRFIP1 CEP295 SPATA17 SLC7A2 ARHGEF12 APOOL PDCD4 ATP6V1C1 ASNS NOP58 SH3RF1 MINPP1 LNX1 MOSPD1 ATP2C1 AOPEP PXK RHOH ZMIZ1 CRACR2A PLXNB2 WDR36 OSBPL8 KIF5B SORBS1 USH1C MAP2 RSRC1 MTCL1 TTLL5 TFRC SH3RF3 ANKRD12 CLN3 U2SURP NAV2 DIP2B TRIM9 SOBP PRKAR2B ELF2 ROCK1 STK38 NUBPL FAM185A NOP56 ASXL1 PARG SEMA6D MASP1 IL22RA1 YES1 SLC38A3 MEIS1 PLCE1 TMEM164 PARP9 ZNF292 EXOC6B TRIM23 ACBD5 LRP8 PLCL2 AFF1 ZNF148 DAAM1 RASGRF2 PACSIN2 PINK1 LTBP2 STK39 BEND7 TRIP4 BBS9 ZFPM2 SLC43A1 SCML1 GAB2 GABRB1 ZNF25 MICAL3 PPP1R10 TMPRSS6 NR3C2 ST18 ULK2 CPA1 GRAMD1C ADCY9 BZW2 FLRT2 CDON RERG PDK1 DMXL1 CHCHD3 SCML4 SLC16A7 XRN1 MARK1 ABI2 CTNNBL1 TMCC1 SMARCA2 ZBED5 TENM3 EEFSEC HIVEP1 SCFD2 MAN2C1 EDC3 USP34 GDPD5 SLC16A2 SNRPN PCCA VWA3B GRAP2 SLC4A4 YEATS2 SLC25A3 UVRAG DESI2 SRGAP2 NFXL1 MAN1C1 GPR155 AGO4 PTEN TMEM131L ERCC6 MEIS2 ST13 IMPA2 GAREM1 ACSS3 TRMT1L KDM2A IL7R SMC5 UBR5 CREB3L2 CRLS1 RAPGEF5 TMEM125 RAB12 SYNE1 FAAH CBR4 HSPD1 SLC25A18 RFX2 WDFY3 ZBTB16 PTPN13 HIVEP3 QSER1 SFMBT2 A1CF TTC14 IL7 MIER1 CACNA2D1 TMEM59 JAML UBAC2 IL15 GOLIM4 ATXN2 ACVR1 NPTN GLS HS3ST5 TJP2 CCDC85A RNF169 P4HA1 SYNCRIP NOL4 ERBB4 MICU2 WDPCP NIBAN1 STXBP5 CAPZB PPFIBP2 NOVA1 NALF1 JCAD YWHAZ FNDC3B IRAK2 WWP1 PPP3R1 FCHSD2 ZNF212 KSR1 DPEP1 CASK MOB3B THSD4 BTRC PKD1L1 KCNT2 UGGT1 CTNNA2 RPS6KA5 MT-ND1 SETD5 NFAT5 CDIP1 GLCE CACNA1A LHFPL2 HMG20A OXTR KCNMA1 WWC1 TM2D1 CRYZL1 BAZ2B UBE2D3 HOMER2 UBE2G1 CPA2 NEDD4L PLEKHG1 CTBP2 SCRN1 AKNA PLPP1 IMMP1L NIPSNAP2 LIPC EIF3A PTPN3 ANTXR1 CABLES1 CAMKMT SNX29 PHKA1 ESD HIVEP2 DMXL2 FKBP4 AKAP11 EDA LRMDA RBMS2 HIPK3 SH3RF2 NGEF TMEM65 STT3A NFYC TEX2 GGA2 PPP2R2B SEMA5A ZZZ3 SLC33A1 LARS1 DCBLD2 SF3B3 ACSL3 DENND4C PKD2 TMEM116 AGO1 MT-ND2 TRPS1 UFSP2 RCAN2 HERC3 SCAF8 GRHL2 SETDB2 APBA1 EML5 PPP1R13B RALYL CHKA TRPC6 DDX27 GIMAP1 RNF214 SATB1 PER3 MYO9A PIP5K1B ARMH3 DENND1A PLD1 STX7 NR1D2 IKZF2 ZFHX4 HEATR5A GNG4 TJP1 PRRC2C SNX9 ABCA9 CYTH3 PKP2 RORA GRIP1 DCLK2 PSIP1 SETBP1 ST3GAL5 SLCO3A1 MAML3 ARHGEF3 ACVR2A CCDC82 HLF CCNY RAD51B MED12L ZCCHC14 ATP11A UNC79 CBL ALOX15 FAF1 TLN2 EPB41 GAS2 SCN3A PLEKHA5 DIAPH2 AIG1 ERN1 SENP6 IGSF11 GCC2 ARHGAP42 STK10 COL27A1 ATRX SIL1 PRKAR2A JAK2 PDGFC STX16 CLK4 LDLRAD3 TENT4A EPC2 UBE2E3 CTIF TMEM38B EFCAB7 RBM25 ANKRD11 JADE1 PAG1 GLUL RNPC3 RBM47 DOCK3 PER1 GLIS3 ZFYVE9 FGFR2 GTF2E1 ZEB2 RICTOR SLC35A5 PTCH1 CCL20 ADAMTS5 ATF7IP OSBPL3 SVIL NDRG1 CCL21 CSGALNACT1 PTPRB SAMD4A KIF26B SNX10 RNF13 AUH GRTP1 LMAN1 OSBPL9 ARAP2 ELOVL5 IL1RAP ZC3H6 ADHFE1 TULP3 ADD3 HIPK2 CCDC88A VPS35L RPS14 SRPK2 MUC1 SLC39A5 CALM2 RAB11FIP1 TPM1 CDC42BPA CAPS2 TRIO MYO1E IKBKB PRRG1 LYST PDE9A FNBP4 SYNE2 TBC1D5 TEF FGF1 GOLGA1 LAMA3 LIFR NPC1 PUM1 ZC3H10 ARB2A RASEF RASA2 MAP4K4 DAPK1 MIPOL1 RPL4 RRBP1 ZFHX3 LRRC7 COQ8A UBE3C FARS2 IQGAP1 PTPN21 NAV1 PARN ZFAND4 PRKG1 RBFOX1 ARHGAP12 VEGFC CPA4 MARF1 GRK4 GNL3 MT-ATP6 LAMA4 AFF3 ARHGAP18 ARHGAP24 NRF1 FARP1 ZDHHC15 MBNL3 MSRB3 TCF4 PARD3B METTL23 GPATCH2 PABPC1 CLYBL TTBK2 ELL2 NECTIN3 KALRN CHD1L YPEL2 NR1D1 FOXP4 STX8 FBXW4 PTBP3 ETS1 ZNF638 SCMH1 STX3 DCP2 CEP83 DMD TMEM260 ONECUT1 HS6ST3 PDE10A ST7 RSF1 MYOF EFNA5 ERI2 ARID4B RBMS3 HP1BP3 MKNK2 ARHGAP29 TRIM13 LPIN1 BAIAP2L1 CCSER1 MTIF3 ADAMTS18 PTGES3 SHQ1 PDLIM3 SMAD1 KANSL1 ZNF451 SPATS2L CDC42 TPM3 CREB5 REV3L FAM149A EFR3B AUTS2 NXN ACADSB RCBTB1 SLC25A45 PCSK1 NHS EIF4E3 SERPINI2 NTN1 COLEC12 HYOU1 PCSK5 CYFIP2 UNC5D USP25 TBC1D15 RAB4A PRKCQ TCEA3 CABP1 TASP1 SIK3 COPA RPS6KC1 TCF20 LRIG1 RALGPS1 BEST3 WDR26 RASA1 TBC1D4 MDFIC TXNDC16 CCNT2 SRSF7 MAGI2 PAM SLMAP MBOAT1 TGFBR3 EHMT2 PDE3B DISP1 SHANK2 MGAT5 CEP85L FHOD3 FBXL4 SMURF1 SLC28A3 NCOA2 ARHGAP5 INPP4B ZNF462 ASXL3 ANKRD44 GPBP1L1 RASGEF1B APBB2 CACHD1 UBAP2 RRAGB CYTIP DACH1 ZMYND11 SNX5 TMEM135 SNX6 AGXT2 IFT80 NRXN1 KANK1 ASCC1 BCAS3 CCDC6 SLC35D4 NCOR1 RERE PIK3AP1 GPRIN3 MYO10 MAST4 SPHKAP GDPD4 TAOK1 ADAM9 DIXDC1 MAPK4 MAT2A ABCC8 INSR PPP4R4 MT-ND5 PPP6R3 GAB1 ARL5B MATR3 FBXL20 USO1 SRSF11 PRKACB SASH1 TRPM7 ABCD3 RGS7 GOLM1 ZNF609 CALCOCO1 ARHGAP44 MAP2K5 RFFL NMT2 DHX57 HNRNPH1 CLSTN1 PTPRU MYRIP SH3BGRL SGCD LRBA ARRB1 DDX5 ZC3H18 TBCD DNAJC27 RALGAPA2 CACNA1D ATG2B TPK1 KIF13B G3BP1 C5 IL34 HPSE BCKDHA ABCA1 ATP2B1 ERC2 M6PR SAMD5 PLEKHG3 SLC39A14 CCDC149 PHLDB2 NMNAT3 SPOCK3 TARS1 STK38L DTNB KIF5C FTH1 AKAP9 PIKFYVE AVL9 MTMR2 POU2F2 HSPA4L ST3GAL6 SDHB LMBR1 PKN2 PFKFB3 KMT2A AZIN2 RPN2 RNF19A DIP2C PTPRD GLCCI1 CELF2 PBX3 CCDC50 USP3 ABHD6 CIZ1 PAK3 TFG RNASEH2B CCBE1 SLC2A9 PKP4 LIMA1 DGKE BMAL1 CCAR1 APAF1 ARHGEF7 SLC9A7 RASSF8 UTRN WWP2 MAPK8 ZNF438 PLEKHM3 AP5M1 HEPACAM2 TTC7B UNC80 MSH6 ENAH INPP4A SSBP3 PAX6 SRBD1 TNRC6A PUM3 PEAK1 CDKAL1 NBEA TPD52L1 UBE3D GATA6 MIMS1 PROK2 SLC35F2 PHACTR1 N4BP2 PROSER1 PRRC2B PPP1R9A KIF1B ZNF407 TSPAN3 LIN7A EIF5B SNURF KIF27 DNAJA1 PUS10 DIS3L2 PLEKHA7 HEATR1 SQSTM1 TTC28 NEO1 ANKS1B MCF2L HIBCH NSMCE2 ICE1 EXOC2 RAP1GAP KIAA1328 NARS1 ATXN7L1 ECE1 PALS1 DST MAMDC2 PDLIM5 ARHGAP32 SLC38A6 HSPH1 PLEKHA2 SDAD1 SORBS2 DOCK9 PLEKHA6 ALDH1L2 TNIK ME3 CCDC91 GIPC2 HPN CADM1 PELI2 PPFIA2 GSS AGAP1 XYLT1 ABLIM1 FAM135A UGDH IMMP2L SLTM ZG16 PCM1 WAC ST7L MYO1B AGTPBP1 ARHGEF37 MICAL2 KLHL3 SPIDR GRK5 DUSP26 SDCCAG8 PRKCA AGK PPDPF MLLT10 RGS17 ADAP2 HNRNPA2B1 MSRA AK9 PPP2R5E SEMA3C DDX46 RPGRIP1L TMEM243 CEP350 ARFGEF3 SLC44A1 MBTPS1 PCBP3 CLEC16A OXR1 NPR3 NR2F2 RPL7A NR6A1 KLHL24 STRBP TOB2 ARID1B LMO4 GNG2 PKHD1L1 TMEM131 CLASP2 GCNT1 UBR2 JMY ENTPD7 LIMCH1 FGD4 DOCK8 RTN1 NME3 CENATAC NEDD9 TXLNG KCNQ5 ARHGAP21 TSPAN11 ARHGEF10 KATNBL1 GNB5 SLC8A1 GNAO1 ACACB NRIP1 MXI1 ITGA6 RBFOX2 ASTN1 VGLL4 DENND11 TNRC6B CLPB SLC1A1 MAP3K20 CALU SLC24A2 FAM174B PNLIPRP1 LYN DERL3 TRA2B ZNRF3 LRRFIP2 CALCRL PAX3 LCA5 WDR72 LIPH ECPAS COL4A4 USP28 RFX3 EPG5 CRYGS RABGAP1L EXTL3 RBM41 MCOLN2 TAB3 RBPMS WDR25 ZNF516 DNAJC6 PACS1 SCNN1B SCAMP1 ARHGEF10L MSI2 NELL1 ABCA5 RANBP17 KAT6A ZNF518A FZD3 FAM107B MOCS1 FGFR1 FGGY GTF3C1 ADGRL2 LCP1 SCEL TXNDC5 SLC38A1 SH3D19 NETO1 SPRED2 KCTD8 SEC31A SERINC5 MED24 SBF2 VPS13C MAPKAP1 SHTN1 KLHL14 EPS8L2 NUP98 KANSL1L DIAPH1 NFASC PPP2R5C ZNF827 CAST PPFIBP1 PRDM2 WNT5B TCF12 AMD1 TMTC1 SLC16A10 TMEM117 IFT88 ERO1B ELAPOR1 ANKS1A ATP13A4 NPNT RBM33 SLC6A6 TRIM2 CLDN10 DACH2 HSPBAP1 NFIA LYPLAL1 CEMIP2 HID1 CLASP1 KIAA0319L OSBPL10 CDH1 ABCA8 CDC42SE2 SIGIRR KLHL13 CRACDL SUCLG2 DAB1 USP9X HOMER1 CAB39L

Column: 41467_2023_44186_MOESM2_ESM.xlsx-Sup_Data_3-gene_convert
Caption: We used cellranger-arc 2.0 (**1**)  Supplementary Data 1-13
Genes (2237): ATRN POU2F2 IARS1 PTPRR ZNF407 TSHZ2 NFIB UVRAG TRAF3IP2 ABCC9 SRSF2 LRRC8D GOLGA1 PHTF2 DCP2 EDC3 NR2C2 STAU2 TBL1XR1 MTSS1 STK38 KANSL1 JAK2 TMEM59 ERP27 MYO16 RAB27B EPB41L3 ICE1 ZFHX3 LRRFIP1 ZBTB8A IMMP2L TRIO ZMIZ1 ADAMTSL1 UBE2B TRIM9 SRSF11 ULK2 SLC23A2 SLC28A3 ATP2C1 SMOC1 ADAM9 SHTN1 FBXW7 CPA4 DAPK1 WIPI1 ANK3 THADA FBXO32 TCF12 PRRG1 FBXW8 CELA1 ITGA1 UBAC2 ERCC6L2 PSAP PPP3R1 TRPC6 WWOX PROM1 VWA2 LNX1 EPN2 DENND1A CHCHD6 CNTLN MAN1C1 ABCE1 EIF2S2 PPP2R2B IKZF1 LARP1 DENND4C MINPP1 TNFRSF21 GNL3 HMG20A NRP1 PEX7 BZW2 ECE1 HDAC4 DYM ROCK1 ERO1B PARVA PLAG1 KLHL13 JPH1 SENP6 DERA NECTIN3 JAML KAT2B GTF2F2 MORF4L2 YWHAZ WBP1L ARF4 MAML2 TTLL7 KCNJ6 ZFPM2 FAM135A ST3GAL5 MMP7 STX8 TENT4A PELI2 TGFBR3 CEP83 NR6A1 RPGRIP1L ADK ABI2 MMD MXI1 SPICE1 PTPRU PLEKHA2 WDFY3 SORBS1 GPD2 XPOT FGFR2 NAALADL2 MARCHF1 JAZF1 PLEKHG3 PKHD1L1 NAV1 SMAD9 LCMT1 SCML4 TMEM135 FNIP2 HEATR5A PDE1C ROBO2 NEBL ANKRD1 PAFAH1B1 THSD7A CTNND2 ZG16 GARS1 FNBP4 INSR MAPRE2 ZMYND8 TULP3 SYNCRIP FAM169A RALGPS1 RASA3 CCPG1 PDGFA RNASE1 MBTPS1 CSGALNACT1 SASH1 TAF1D SNX3 CDC42 KDM4B IQSEC1 TSPAN9 PSTPIP2 NPEPPS CAMKMT RPL4 TMEM131L UMAD1 SATB1 ELMO1 SYPL1 XKR4 GOLM2 STT3B VPS50 PROX1 TEF INS ZBTB20 FBXL20 SERGEF ZNF25 TNRC6B ADH7 SOX6 WNT5B UBAP2 DNAJC27 STX3 ZFAND4 NOL4 SH3RF1 TXNDC5 TOM1L2 LYPLAL1 CLDN10 YPEL5 USP6NL YBX3 NCOA3 MSH6 MSRA NGLY1 MAML3 ABCA9 HIVEP3 DLG1 GNAO1 KIF1B ZNF827 PHLDB2 PHF14 LMBR1 HEATR1 TRIM44 MYO10 PARP8 CREB3L2 AK9 TGFBR1 CXADR FAM184B RBMS3 RPN2 LMBRD1 PTEN NEURL1 M6PR SEC31A CRLS1 EMB EXT2 DNAH14 GALNT6 ADD3 HIVEP1 MCCC1 OPRM1 MAST4 IFITM10 TMEM164 SYBU HDAC8 SENP7 SLC35F3 INTS6 GSS MAP3K21 ADHFE1 UBE4B VAT1L NPR3 SPG11 RAP1GAP SYNE1 ARHGEF10 ANO8 STK3 TMEM243 WIPF1 KIF16B RIN2 PTGER3 ACAN PRKCE PPP1R10 PRRC2B PACSIN1 SRPK2 TMEM131 SLC2A2 TLE4 PEAK1 CAMK1D TENM1 LURAP1L MIMS1 SLC24A3 ARHGEF28 LMLN GATA4 MAP4K4 CD99 SEL1L PTPRD PLXNA4 PCCA TM2D1 DNM3 GRIA3 CRPPA HNRNPA2B1 YARS1 SPOP LYST MARK1 ALDH1L2 GNAL PRLR WDR43 TBC1D15 MAPK9 GREB1L STIM1 SREK1IP1 NRCAM CLPS FXYD2 SERINC1 KDM6A UGDH CCDC82 SLC38A3 SH3RF3 KCTD8 DAAM1 ZNF518A H6PD NIBAN1 XYLT1 MYH9 RNF217 PDIA3 DGKH TMEM244 WASL SCN3A SYN2 SPTBN1 GDPD4 GSAP TPM1 CPEB3 AP5M1 NEDD4L ZMYM2 CFAP70 FSTL5 AGL SUGT1 PRKAG2 CFI KIAA1671 SEC63 VEGFC ZCCHC7 NSD1 WDR72 TCEA3 LRP1B ADGRB3 UTRN NABP1 SKAP1 IL34 CSMD3 CLPB YPEL2 NR1D2 GDAP1 CACNA1A FAAH USP46 ST13 FRMD4A ASCC1 KDM7A ZNF609 TRIM27 PDE4D SLC39A8 TMEM233 UFSP2 TMEM171 RNPC3 TSPAN3 SLC16A7 TRIM23 ASNS WDR7 KIAA1549L TPT1 FGGY TCF20 KCNJ8 RSU1 BMP2K CLVS1 TBL1X AIDA RBM41 EIF2B3 ERI2 WIPF3 MTMR10 FZD3 SEPHS1 MYO5C IL7 PALS1 F13A1 WDR25 ARL5B SAMD8 GRID1 GPC3 DIAPH1 RTN1 PCK1 UNC80 SPPL3 TMEM117 APBB2 COG3 DMRTA1 SLC16A12 STOX2 CLK4 NREP TMEM260 OPHN1 LRP8 CHPT1 NARS1 CKAP5 ANKRD11 YEATS2 PCSK5 PABPC1 WAC DDAH1 CCDC88A CDC42BPA KIF5B SNRPN SETD7 SLC35D2 VPS41 UBR1 PLEKHA5 ATP9A SLC39A14 SESN1 DCLK2 PPP3CA ARHGAP42 UBE2H DPEP1 CEMIP2 LPP GPR158 ESYT2 PLCB1 FAM185A LPIN2 CHRM3 KDM4C FLNB ACP3 NFXL1 TRPS1 CACNB2 PIGU SLC35A5 PIK3C3 SWAP70 SIK3 FNDC3A NR3C1 SNTB1 KDM1B LIFR SLC35F2 NTM ME3 ETV6 PALLD SCN8A RSF1 GMDS FHIT TBC1D8 AKAP13 CDON MASP1 ELP3 EIF2AK4 PALMD PSMD1 SMC5 HIBADH CDKL1 AQP8 ANKRD6 BAZ2B SERINC5 TBC1D5 HOMER1 ERBIN MAT1A PREB CCDC50 EIF3A VPS54 KALRN PTPRJ FRMD6 TNIK KDELR2 UXS1 FBXW4 FBN1 PROSER1 ZNF516 PTPRC PRDM5 GPAM PPP4R4 RFX3 POGLUT1 CCAR1 SRSF7 CAPZB PLEKHM3 PPFIA2 GALNT11 GIPC2 UGGT1 MOB3B EHMT2 TEX11 NEK11 ARMH3 SIM1 SLC16A10 STXBP5L DST UPK3A HSPH1 CDADC1 PDGFD IKZF2 WDR44 DHX57 PPP1R9A CELF2 UBE2D3 LAMA3 MT-CYB TMEM232 CDC42SE2 ASTN2 HPS5 SYDE2 CLASP2 SMAD3 GRIA4 ABLIM1 PCYT1A MKLN1 SIL1 TCERG1 MCF2L CTDSPL SH3BGRL2 ATXN1 SCMH1 PIKFYVE PXK USP43 KATNIP GIMAP1 TNR EIF2AK3 TTC7A METTL23 PDCD4 DUSP16 MAPK8 RCBTB1 CCKBR SGMS1 PALD1 NT5C2 MUC1 TSPAN5 PLPP1 SCN2A GRK3 LTBP2 LIMCH1 G3BP1 NOP56 MYCBP2 RREB1 FAF1 SARDH PDZRN4 RERE KDM5A LCP1 SLC20A2 MAP2 RNASEH2B CDC42EP1 CEP85L FAM174B CABLES1 PLEKHA6 MRTFB VWA3B SDCCAG8 CRY1 VTI1A ALOX15 TMEM65 NDST1 MSI2 ZEB2 SPHKAP EPB41L1 ABHD6 MYO3A PKN2 CREBRF STRN INTS4 LARS1 BLNK MAPKAP1 ARRDC3 ABCA5 SUCLG2 UBE3A CXXC4 DERL3 KLHL24 AZIN2 HSP90AA1 ARID5B CPA1 OSBPL1A ARHGEF7 ADGRV1 HPS3 SLC25A12 KLHL32 EPG5 HPN GATA6 SETD3 CPEB4 ADAP2 ECM2 ARB2A CSPP1 ZBTB16 COQ8A ARHGAP12 DEPTOR MT-ATP6 RPL7A PLXNA2 ESD KIAA0825 AGO4 TMEM63A PRKD1 CYTH3 KHDRBS2 ALG9 DIS3L2 SAMD4A PDE10A ECPAS KCNMA1 GPC6 SLC5A8 ST6GALNAC5 SHISA9 LARGE1 MED24 USP24 CPNE8 MAN1A2 BCKDHA FCHSD2 RASSF3 SMURF1 PTPRG HSPA4L CTRL ISM1 DNAJB11 RNF13 IGF1R CACHD1 GALC ENTPD7 NEDD9 CLSTN1 CLOCK ERCC6 PURA LIPC DOCK8 PDE3B TJP2 BORCS5 PARG NFKB1 CALU RERG STX16 DTNB SOX5 DCUN1D2 SCGN USP34 ATXN10 ZBTB25 AKAP11 TTC7B TCF7L1 DPYD UBR3 MTMR2 LCA5 VPS13C BMAL1 KIZ MAGI3 PIGB TP53INP1 COPB2 EDEM1 AGPAT3 COPG2 COMMD10 RAP1GDS1 AAK1 FBXL17 TTC28 TGFBR2 CEP57L1 FRK DMGDH TPM3 CNNM1 ST7 FIGN TMED7 N4BP2 DNAJC6 RAB4A RASA2 PPP2R5A CAMKV MICAL3 RBM20 GNPTAB MECOM EPS8L2 HEPACAM2 GLUL BHMT GRK5 KIF5C SEC22A MKNK2 RNF11 UNC5D SOBP STK39 SPIDR ANXA4 SLC8A2 GRIP1 WWC2 TSPAN11 ERGIC1 ELL2 TMEM170B USP3 ERC1 KLHL3 SH3BGRL RBM33 ZC3H10 PLEKHG1 NFYC TOX3 PPM1L FTO BEND7 HEXA CCDC80 BBX ACYP2 STX7 CAMK2D RBFOX2 KIF26B RSRP1 AKT3 PLPP3 RNF150 SHANK2 MT-ND2 AFF4 TMEM125 FYN MLLT3 YIPF7 ZNF148 CNOT4 RGS11 MDFIC MTIF3 DYRK1A STRBP ATP13A3 CPB1 CLN3 GNB5 TMEM41B IFT88 ADAMTS18 HPSE PUM3 RASEF ULK4 EGF NDUFA9 FGD6 XK NTN1 EIF4EBP1 RAB24 EXT1 KCNJ16 HERC3 SPATA17 ARRB1 CNKSR3 RBM5 LIMS1 GLIS3 LIPH TCF7L2 ABTB2 GRAP2 ZNF711 RNF157 USP40 C5 SVIL BNC2 GTF3C1 NAV3 ABHD17B SLC38A1 FTH1 TEX2 TXNDC16 PRKAR2A PRDM2 LRRFIP2 ZHX3 STXBP3 DIPK2A PLD1 CAMTA1 RUNX1T1 PTPRB NUPR1 ACSL3 ITGAL CEP295 SOS1 PML SYNE2 PCLO GANC ARID4B NUDT7 UGCG USF3 BCAS3 ANKRD17 RALGPS2 RTN4 KMT2A RESF1 PTPN22 RPL13A ATP11A ZSWIM6 PTPRN2 SNTB2 NCALD LAMA4 ADAM19 ONECUT1 FKBP5 TRIM2 VGLL4 CDYL STXBP1 KLHL14 STMND1 PRKCH GBF1 ANK2 CREB5 ATP2A2 HEPHL1 JMJD1C ADAM23 LTBP1 SNX9 WDFY2 SND1 TRMT1L DNAJC15 UTP20 CCL21 RAD51B SGSM1 GRPR ATP8A1 TANGO6 RASGEF1B CAMTA2 TOB2 CALCOCO1 ARHGEF3 EXTL3 TUBGCP3 HSPA4 COQ7 GPBP1L1 SLC38A6 SLC27A2 LDHB BABAM2 ZNF710 TLK1 BCL11B SLC33A1 SNAP25 CCDC175 FAM184A ASXL1 SUSD6 FGF1 STK4 FNDC3B FKBP11 SLC41A2 RALGAPA2 AFF3 TAX1BP1 TLE1 OXTR PCSK1 NRG3 TAPT1 COL24A1 SLC4A4 MICU2 BMP6 DIXDC1 SPRED2 ROR1 VSTM2L USO1 ST6GALNAC3 SMIM14 FRY KAZN PIK3C2B MAGI1 TMOD1 ZNF292 DMXL2 BDP1 MAGT1 RGS17 CCDC91 PM20D1 NMNAT3 PRKCA SRSF4 STK24 MYOF FOXP4 MT-CO1 HS6ST3 AFG1L SPOCK3 AGXT2 TYR EEFSEC OGT USP25 TPP2 HMBOX1 CC2D2A SNX5 LMO4 CD44 CCDC85A ANO6 BLVRA SIGIRR GRIK2 SORL1 CCNT2 OSTC FILIP1 FRAS1 TLE3 SLC16A2 IPCEF1 CLEC16A ATP9B RGS7 LRCH1 CTNNA2 ZNRF2 MAPK4 STAT4 ANKRD10 KAT6B ZNF638 OXSR1 GOLM1 PPM1H HACL1 ACTN1 SLC25A3 IL33 KIAA1217 ERBB4 NCOR1 KCNT2 NRIP1 SETBP1 PLCL2 YWHAE GPR155 LRIG3 SYTL5 RPS14 C7 LZTFL1 CALR TRIM24 NCAM2 LRRC7 CWF19L2 TTC39A GAS6 RFX6 PAX3 BRCA2 KIF27 GTF2I DCX ALCAM NCOA2 DOCK11 GNG4 GNAQ EVA1A PDK4 GPRIN3 ENPP1 KSR1 FUBP1 RAP1GAP2 TBCD BPNT2 MYO1B FARP2 FAM168B CHD2 ZNF654 DKK2 MED12L NAA15 DENND11 TTLL5 SLCO3A1 PIP5K1B DUSP26 MAP2K5 ANKH APPL2 MLLT10 KANK4 TARS1 ARID3B FOXN3 ATM PHACTR1 RNF169 FNIP1 CNOT6 SEL1L3 BRAP RHOH PLXNB2 PPP1R13B RNLS MGMT TEAD1 MTCL1 ELOVL6 ITGA4 SLC25A18 TRIM13 POLA1 DAB1 BAIAP2L1 NRXN1 TENM4 NDRG1 HPGD RORA PSIP1 GOLGA4 EPB41L4A ZNF521 ASTN1 ARHGAP32 DMXL1 NPLOC4 CALCRL THRB HSPA5 BLOC1S5 SLC26A7 ZNF451 KIAA1549 IL1RAP CAMK4 AATF SAP130 DGKE DDIT4 HLF ST3GAL6 ATXN7 IRF8 SETDB2 CTH TMTC1 LRRC28 ITGA6 FER PRRX1 RASAL2 ST6GAL1 GAP43 ADAM32 CEP120 EPHB1 RPS6KC1 ATXN7L1 TSPAN13 CDH1 ILDR1 MT-ND3 PAM LDLRAD3 FBXL4 PDGFC HNRNPM HNRNPH1 ARHGAP10 VPS13B ANKRD26 HERPUD1 ENAH PRKCB HSPBAP1 NR1D1 CNTNAP2 SLC49A4 MYO1E WDR36 ELAPOR1 NOVA1 NHS ASAP3 RAPGEF5 INSIG1 UBE3C VAV3 KLF9 PHKA1 RIC8B AGO1 STIP1 MBNL3 TJP1 LMO3 ELF2 CEL CHL1 TTLL11 EDA UBA5 PAPLN NHSL1 PADI2 HIBCH TXNDC11 FYB1 DNAJB1 ABAT RFFL RICTOR MT-CO2 GPATCH8 RPAP2 YES1 FKBP4 AGTPBP1 IGF2R COL27A1 TOM1L1 SRBD1 SORBS2 PAFAH1B2 CEP131 SF3B1 LAMC1 DISP1 SESTD1 ETF1 PPFIA3 CBL SETD5 PFKFB3 TMPRSS6 KIF13A CHIC2 SLC44A1 SQSTM1 SLC35F1 ZFYVE9 OSBPL3 FAM107B PPDPF WWC1 MARF1 ENPP2 MAP1B MYLK CPA2 MAT2A CERS6 GLCE LIN7A VSTM4 TRIT1 STK36 ATG7 BICD1 AGK PPP2R3A RBFOX1 AHCYL2 KAT6A MXRA5 CLYBL SLC9A6 PDIA2 ATXN2 GHR SLC7A2 SEMA3C PKP2 TANC1 PDZD2 MCAM IQGAP2 PABPC4 EIF4A1 RNF215 STT3A RASGRF1 GRID2 MAGI2 MIPEP EML6 NPNT FCHO2 CDH13 CHN2 RTL9 PRKAR2B ARHGEF37 CSNK1G2 PPA1 RGL1 NRF1 EDNRA DNAJC1 CAPS2 RAPGEF2 DYNC2H1 ZFHX4 MID1 TESK2 PACSIN2 SPCS2 ANTXR2 ZNRF3 INPP5F PKD1 UBE2E3 MICAL2 VRK2 DNAJA1 IGSF11 CHD7 C1QTNF2 KCNJ3 GDPD5 INPP4B TMEM107 MYRIP PTPN3 USH1C CPQ DSCAM WWP2 TTC14 ZCCHC14 SLC35B1 KIF13B PRELID2 ZDHHC15 PREX2 PPP2R5C MIER1 ARAP2 IL15 HIVEP2 MTF2 CABP1 RAB1A LRBA RPS6KA5 ANKS1A SCARB2 RALYL CCDC6 TXLNG SDAD1 MTUS1 TFRC MBNL2 COPA SLC9A8 PRKCQ SNX10 ITPR2 CDH18 NETO1 FAM13A SLC60A2 SLIT2 OSBPL10 P4HA1 SRRM4 NXN CHD6 ARHGAP26 MBD5 JADE3 CDK14 WIPF2 SLC4A10 PIBF1 MED13 GRB14 BTBD16 GART APC BBS9 HNRNPA1 DDHD1 PTPRM SHQ1 DENND2B ZDHHC7 TRPM3 CRACDL PAPPA NR2F2 ELOVL5 PIK3R1 SLC30A8 UPF2 SNX29 CACNA2D3 MDH1 TEC PIP4K2A UBR5 GCNT1 P4HB SNX31 CATSPERB FGD4 PDLIM5 USP28 ARHGAP15 EP300 FOXO1 USP49 KLK1 AIG1 ACVR1 TMEM178B IL7R EXOC6B SLC67A1 LMAN1 PUM1 CRIM1 RAB8B EEIG1 GAB1 PCSK2 ABCA8 UBXN7 FAM149A NUCLEOLIN ALDH1A2 DPP10 HSPA8 PARD3B FGF7 CUX1 MAMDC2 HID1 PER1 G2E3 DIP2B PIWIL2 ARHGAP44 ERC2 RABGAP1L ANKRD44 PAK5 DPYSL2 PKP4 PBX3 PTBP2 CUL5 P2RX4 MTA3 ALDH1A1 RUFY3 GNAI1 RNF180 SH3RF2 STK38L UBL3 PRKDC GALNT12 ITPRID2 SLC39A5 GCC2 CLASP1 DDX17 NCOA7 AVL9 MDGA2 GRK4 GLS PRKN PEX14 LPIN1 SLC2A9 TPD52 TFG NUP210 DIP2C C2CD3 PPP6R3 MIPOL1 ATP6V1C1 RAB14 TENM3 POSTN AP3B1 PIGR KATNBL1 SGK3 ANKRD12 GTPBP4 EPC2 LDAF1 C2CD5 REPS1 EPHB2 CMTM4 FOXP2 ZKSCAN1 FARS2 FAM177A1 FSTL4 PNLIPRP1 IRF2BP2 PDIA4 ATF7IP LMF1 KCNB2 LMO7 RB1CC1 GNG2 COLEC12 VKORC1L1 PSD3 ARFGEF3 USP32 CTIF SCFD2 COL4A4 ARHGAP24 SNTG1 SERPINI2 KSR2 AP1S2 PTPRQ ATF6 STXBP5 CALN1 AGAP1 MYO6 DIAPH2 ACACA SPATS2L INPPL1 ZNF248 GAB2 ARHGAP5 CCSER1 PDK3 RBM25 COL4A3 GRHL2 TPD52L1 DOCK3 SNAP91 WDR26 EFNA5 ST18 PLA2G1B RELT ASAH1 ZNF212 NCKAP5 MAP4K5 MAP3K13 ARHGAP35 CCND3 HSP90AB1 SYT13 HADH PAH ACACB CYTIP SCAF8 EPHA1 ARHGEF10L AKAP6 TCP11L2 PCDH15 UGP2 FMNL3 VWA8 DNAJC3 ZZZ3 SYCN DCBLD2 KANK1 PTGES3 CDKAL1 RPH3AL PTPRZ1 IFRD1 PIK3AP1 CIZ1 ACVR2A RFX7 XRN1 SLC2A12 ACADSB HNRNPH3 GOLGB1 QSOX1 CRACR2A KDM3B ASPH TTBK2 HP1BP3 R3HDM4 CRACD CEP192 ABCA1 GGT1 SSBP3 UBE2D2 TMEM116 EYA4 SCML1 CHST11 USP33 CPEB2 LUZP2 THSD4 SH3D19 WDPCP TMTC4 ACVR1C ELF1 SPATA13 MCC AOPEP MGAT5 PTP4A1 STXBP6 NUS1 HSP90B1 FHOD3 ZEB1 CPA3 UBE2G1 SUCLG1 MYO9A CBR4 FOXP1 NCKAP1 ZDHHC14 JADE1 PYGL SEMA4D PPIB ADAMTS12 RBM39 KCNQ5 ARHGAP18 CDK19 SPON2 ERLEC1 CADM1 METTL24 LHFPL2 HDLBP HDAC9 RSRC1 ROBO1 SDHB ADAMTS19 ARHGAP21 MOSPD1 PHC2 SLC13A3 PCGF5 PDE11A PTBP3 PARN MATN4 TRIP4 VPS35L PBX1 EPHA6 CCNY ELAVL4 RCOR3 REPS2 DTHD1 SYTL4 NOP58 HIPK2 PIK3IP1 NPTN ADGRA3 PIK3C2G PROK2 IRAK2 SLC39A11 FARP1 TRIQK AK5 NEO1 DDX21 RAD21 RAB11FIP2 JARID2 NELL1 SENP5 NME3 RBBP8 PDZRN3 GCG SRSF6 PLCE1 HBP1 TACR1 PHF21A GOLIM4 OSBPL8 GK5 NALF1 HNRNPK CHIC1 PFKP ZMYND11 SEC23B NOX4 ZBED5 TCIM EIF4G2 MARK2 EPB41L4B CCDC149 GGA2 CFDP1 CACNA1D ETS1 DMD LYN JMY DTNA MYH10 DOCK10 AFF1 METTL15 MT-CO3 CHM ATP13A4 PAN3 HNRNPC PPFIBP2 PTCH1 RAB12 CRYL1 MARCHF4 RASSF8 DOCK5 ZNF462 ST7L PPP4R3A RPRD1B HMCN1 PAX6 SLC25A6 SBF2 MAPK14 RRAS2 ASXL3 EPRS1 PDIA6 LARP1B ZNF644 ALDH7A1 PLBD1 IMMP1L SESN3 MOCS1 PARM1 ZNF608 BAZ1B RBMS2 SLC25A21 TAB3 DOCK7 CRTC3 TPR SSBP2 RBPMS MARCHF3 ZFAND3 PARD3 CACNA2D1 CAST CGNL1 DDX46 TLN2 SLC1A1 ATP2B1 AMD1 SMARCA1 PRODH2 WWTR1 SLITRK6 CCDC138 FGFR1 SCEL HS3ST5 SLC25A36 SLC44A3 KANSL1L NAP1L4 EXOC2 MTMR7 DDX5 CEP350 GOLPH3 ZNF286A RASGRF2 DACH1 CHD1L MCOLN2 PTMS TBCEL RETREG1 ZC3HAV1 NUBPL HCN1 ZC3H6 AUTS2 MATR3 ABR KPNA3 ABCC1 SCRN1 ADCY9 CCBE1 EXOC1 VPS13A ELAPOR2 TRPC1 DAB2IP CTNNBL1 ZNF704 KLF12 NUP98 MSRB3 INPP4A MEIS2 EEF2 ANKRD28 SON PTPN21 QSER1 ARHGAP29 ATP8B1 PKD1L1 HLTF KCMF1 DACH2 CNTN4 PPP2R5E PAG1 CMTM8 A1CF AUH RNF2 CALD1 UNC79 HYOU1 MEIS1 WT1 EVI5 PDE9A NMT2 APBA1 JCAD SLC12A6 DDX27 ARHGEF12 ZNF395 ARGLU1 TPCN1 GAD2 DNMT3A AKAP9 MCCC2 TRA2B CNNM3 KDM2A PCM1 HOMER2 OLFM2 ARRDC4 TNRC6A IMPA2 SPDYA TTR SDK1 ZNF804A MMP16 GRAMD2B GAS2 SLC7A8 NPC1 UBP1 VCL TMCC1 SEC61A1 AKNA TRPM7 CLPTM1L OSBPL9 ZC3H13 LIMA1 REC114 RNF149 ATG10 EML5 IQCB1 SGMS2 TPK1 BIN2 EIF5B TMEM38B TET3 LRMDA SLMAP SMYD3 CADPS MYO5B RANBP17 KIAA0319L MAST3 KCNA1 OCA2 RNF214 SUB1 SDC2 CSNK1G1 PPM1K BRD2 PTPRK ADARB1 MGAT4A MITF SMAD1 SHLD2 IKBKB SEMA6D GFPT1 CLTC NALCN IRF2 PPFIBP1 PRTG U2SURP TAFA2 SNX6 CCL20 PTGIS SLC16A9 SRFBP1 TC2N ADAM22 ERN1 NPAS3 ZBTB38 CHKA NCOR2 CHORDC1 TSC22D1 MT-ND1 ACSS3 TAFA1 GFM1 DOCK4 GRTP1 MYO1F WLS IBTK ANKS1B PRKACB SRRM2 BCL11A SNURF CTSC SCNN1B GAREM1 SLC8A1 ARHGEF26 BTRC DNASE1 CSMD2 LAMB1 SLC24A2 ADGRL2 RFX2 CERKL SLC25A45 EXOC4 TET1 GCAT HELLS LGR4 PRMT3 PER3 FHIP1A ACBD5 NEGR1 IL22RA1 UBR2 LRRC9 JAK1 PLCL1 ADAMTS5 ANTXR1 LIN52 CAB39L CCDC186 ABCB7 GALK2 MAP2K4 FRMD4B SRGAP2 EPC1 CCT6A PDK1 BEST3 SLC43A1 PRPF38A RRBP1 LRIG1 PKD2 PCBP3 OXR1 SGCE SLC35F4 GAS1 RCAN2 EFR3B NEXN CNKSR2 DHRS3 CDH17 USP9X SLC9A7 FRMD5 SLIT3 AMPH TBXAS1 SPON1 SEMA5A GRAMD1C GPATCH2 DENND4A SEMA3E EPB41 MBNL1 GSPT1 BRWD3 MYDGF SACS ABCD3 GTF2E1 SGCD MAN2C1 NET1 PHACTR2 RBM47 ARSB TSPAN7 GABRB1 GP6 PUS10 PAK3 RNGTT NSMCE2 CEP112 TBC1D4 PRKG1 BMPR1A DOCK2 FNBP1 HSPD1 CCDC30 PKHD1 NBEA LRRC49 VPS13D ZFP36L1 CDIP1 DHCR24 ERP44 MT-ND5 ST8SIA6 CDK5RAP2 ZC3H18 SF3B3 HYDIN NFAT5 WWP1 ILKAP PLXDC2 CHRDL1 CYFIP2 PSMB10 CA8 PREX1 PACS1 PTK2B DRC2 SYT9 NOTCH1 TASOR2 MAP3K20 PDLIM3 SLTM PRRC2C ABCC8 PCMTD1 SFPQ PLEKHA7 SCAPER CTBP2 CRYZL1 PARP9 VILL ATG2B NGEF EEF1A1 TNKS CLK1 ACLY DESI2 HLCS HIPK3 SMARCA2 APOOL TASP1 CALM2 UBE3D RASA1 SAMD5 CANX LRP6 MT-ND4 GALNT13 CFH ZNF438 SFMBT2 APAF1 BCL2 FGF14 MAML1 ARID1B FGF12 POMT1 PTPN13 TSC22D3 BRD10 BTBD9 RABGAP1 SLC6A6 SLC7A1 ATRX CENATAC PDCD10 PDE7A IQGAP1 RAB11FIP1 IFT80 GSR REV3L TGS1 BACH2 N4BP2L1 BCKDHB ABLIM3 EPS15L1 MBOAT1 BCAR3 GATM B2M FOXN2 KIAA1328 RNF19A PROS1 MAN1A1 SLC35D4 FLRT2 STARD13 NLK NFIA STPG2 HNF1B GLCCI1 DOCK9 NFASC RRAGB NIPSNAP2 RPS6KA6 CTRC CRYGS STK10 ST6GAL2 EIF4E3 EBF1 PITPNC1 PINK1 WDR41 CHCHD3 GABARAPL1 CASK EFHC1 NR3C2 ZNF532 PLA2G4A DENND6A EFCAB7 TAOK1 NAV2 TCF4 SCAMP1 PHLPP1 XXYLT1
